Source: Rummagene, which extracts columns of genes from supplementary tables. Genes are given as human symbols even where the study used another organism, and not in the table's order.

Genes (26): CEP290, DEPDC5, DNMT3A, KCNB1, ITPR1, SLC24A2, EP400, SETDB1, YEATS2, PTPN11, SET, PAK1, APBB1, NDUFA5, C12orf57, PLXNA4, MYT1L, ATP1A1, AP1S2, PAK2, UPF3B, GFAP, GRIA1, HOMER1, SHANK2, CHRM3
Column: pnas.2113178118.sd02.xlsx-DN_genes-AST

Genes (26): FOXG1, GABRB2, POGZ, ADNP, THRA, ALDH5A1, GLO1, ABAT, LRP1, USP15, CTNNA2, SET, MSANTD2, CNOT1, RAB39B, YWHAG, NUP133, KRR1, EFR3A, PPP2R1B, RIMS3, KATNAL2, DDHD2, PAK1, MAP1A, GRIN1
Column: pnas.2113178118.sd02.xlsx-DN_genes-IN-PV_SST

Genes (26): OPHN1, SMC3, WNK3, PHF21A, CEP290, CNOT1, ZMIZ1, SLC24A2, GGNBP2, CLCN4, KLF16, PAPOLG, MAP1A, YWHAG, AP2S1, EXOC6, CHD3, CDH8, TUBGCP5, ZC3H11A, KRR1, RPS6KA3, PCCB, MED13, VEZF1, HRAS
Column: pnas.2113178118.sd02.xlsx-DN_genes-IN-VIP_SV2C

Genes (26): BRD4, SLC1A1, ZMIZ1, DEAF1, EIF4E, UBE2H, POLR3A, UBE3A, GALNT2, SHANK2, KLF16, RNF38, DENR, INTS1, PPP1R9B, ARHGAP5, FABP5, LRRC4, USP9Y, PER1, TAOK2, MECP2, ZC3H11A, NLGN4Y, CDH22, ELAVL3
Column: pnas.2113178118.sd02.xlsx-DN_genes-Neu-NRGN

Genes (28): GRM7, GTF2I, RSRC1, UNC79, JARID2, PTEN, LRBA, KMT2A, PHF21A, PLXNB1, MED13, CUL3, HECTD4, ZC3H11A, MCPH1, CDK8, RANBP17, NCKAP1, SRGAP3, GUCY1A2, ELP4, TAF1, UBN2, PHF3, HERC2, RFX3, WAC, CTNNA3
Column: pnas.2113178118.sd02.xlsx-DN_genes-Oligo

Genes (27): HDAC4, LRFN2, ICA1, RIT2, USP15, KIF5C, PXDN, PRUNE2, PAK2, HOMER1, CHD1, SNX14, HERC2, ARHGEF9, GABRA3, EP300, GIGYF2, MTOR, REEP3, ABAT, GALNT2, GRIK3, CSDE1, UBE2H, AGO4, UBR1, GALNT10
Column: pnas.2113178118.sd02.xlsx-DN_genes-OPC

Genes (27): VASH1, ZC3H4, HNRNPU, SEMA5A, ETFB, PREX1, GPC4, FAT1, VIL1, SMC3, IL1RAPL1, LEO1, RBFOX1, ZBTB20, HMGN1, RPL10, KIAA1586, CACNA1I, CCNK, SYCE1, TRAPPC2L, GRM5, KIF13B, CHAMP1, NR4A2, POT1, DRD1
Column: pnas.2113178118.sd02.xlsx-DN_genes-L2_3

Genes (26): SH3RF3, TRIO, ACTN4, NIPBL, CACNA2D3, NDUFA5, REEP3, AHI1, HMGN1, SMC1A, STAG1, CNR1, ST7, STXBP1, CREBBP, WWP1, CUX1, RANBP17, PRUNE2, PCDH11X, SNX5, CTTNBP2, ARHGAP5, CNTNAP5, PHF3, UBR1
Column: pnas.2113178118.sd02.xlsx-DN_genes-L4

Genes (24): SLC6A8, POLR3A, XRCC6, SLC29A4, XPC, KLF16, ILF2, SSRP1, NLGN2, PPP1R1B, INTS1, PPP2R5D, LZTR1, SMC3, TMEM134, CEP41, ZWILCH, SLC45A1, RIMS3, BCKDK, NUP133, TM9SF4, NACC1, ETFB
Column: pnas.2113178118.sd02.xlsx-DN_genes-L5_6

Genes (27): HMGN1, LZTS2, RNF25, NCKAP5, DRD1, SLC9A9, TAF1C, LIN7B, SRCAP, XPC, DAGLA, PHB1, TAF6, KIF13B, TTN, ESR2, NLGN2, PNPLA7, RAB39B, ACTL6B, EP400, KATNAL2, HNRNPU, AP2S1, SMAD4, USH2A, MEGF11
Column: pnas.2113178118.sd02.xlsx-DN_genes-L5_6-CC

Genes (81): YY1, MTOR, UNC5D, THRA, GRM5, CACNA1B, PRKDC, RLIM, MYT1L, SHANK2, GRIK2, STXBP1, TSC1, CACNA2D3, GABRG3, C12orf57, PRUNE2, EP400, HMGN1, SMARCA4, DDHD2, CACNB1, POMT1, HLA-A, RIT2, PPP5C, GRIN2A, CHRM3, ITPR1, CAMK2A, CTNNA3, PLXNA4, SLC24A2, OFD1, RSRC1, CDKL5, SUPT16H, FRMPD4, PTPN11, GRIA1, KCTD13, KCNB1, SCN8A, IL1RAPL1, DNMT3A, BTRC, GPD2, SDC2, BRSK2, SET, AP1S2, HOMER1, SH3RF3, EIF4E, PACS2, TRIM23, KDM4B, BRD4, AP2S1, UPF3B, HCN1, PAK1, HYDIN, INTS1, PCDH15, YEATS2, KDM6A, EXOC3, ATP1A1, GFAP, SETDB1, NDUFA5, CEP290, DENR, ZNF385B, DEPDC5, APBB1, SOD1, DDX3X, PAK2, TET3
Column: pnas.2113178118.sd02.xlsx-Leverage_genes-AST

Genes (85): KATNAL1, ADCY5, UBE2H, SET, LRP1, SLC6A1, GAS2, CNOT1, NR1D1, CEP41, ZSWIM6, SETDB1, EP400, CTNNA2, NIPBL, CTNNA3, SIN3A, HMGN1, SUPT16H, HRAS, GRIN1, YWHAG, KDM5B, ALDH5A1, SYNGAP1, DENR, GABRB2, CEP135, RALGAPB, YY1, EFR3A, IRF2BPL, FOXP1, HDLBP, KDM5C, GALNT14, RAC1, CEP290, TRIM23, UPF3B, CSNK2A1, CHD8, ACTN4, THRA, ABAT, POGZ, PAFAH1B2, PAK2, CACNA2D1, SETD2, KIAA1586, MSANTD2, MAPK3, NACC1, MYT1L, ZNF462, CHM, PAK1, NLGN2, PPP2R1B, LRFN2, SMC3, PRKAR1B, KATNAL2, SLC9A9, ADNP, APBB1, RAB39B, CNTNAP3, USP15, FOXG1, TRAPPC2L, PRUNE2, PPP5C, GLO1, RIMS3, SCN1A, AGAP2, SLC12A5, OTUD7A, MAP1A, DDHD2, KRR1, PRPF39, NUP133
Column: pnas.2113178118.sd02.xlsx-Leverage_genes-IN-PV_SST

Genes (78): GPD2, PJA1, TLK2, YWHAG, SMC3, CACNA1E, NAA15, KATNAL1, UBE2H, QRICH1, SLC25A27, CHD2, ACTB, DEAF1, GTF2I, ZNF827, FABP5, INTS1, SYNJ1, CHD3, KLF16, HRAS, TUBGCP5, CLCN4, KRR1, PCCB, EXOC5, HLA-A, TERF2, OPHN1, KCNS3, MED13, ZMIZ1, MCPH1, GGNBP2, PAPOLG, DENR, CHD1, HUWE1, CDH8, BIRC6, CD99L2, MAP1A, PHIP, KDM3B, EHMT1, FMR1, AP2S1, DIXDC1, CEP290, EXOC6, WNK3, RPS6KA3, RIMS3, POT1, UPF2, KAT6A, PHF21A, OCRL, SYT17, MEMO1, ZC3H11A, CNOT1, VEZF1, SLC24A2, RALA, INPP1, GALNT2, RPL10, GPX1, GABRA3, GIGYF1, PHF12, CMIP, ACHE, AGAP2, OFD1, SETDB1
Column: pnas.2113178118.sd02.xlsx-Leverage_genes-IN-VIP_SV2C

Genes (79): FBXO11, SLC1A1, INTS1, ELAVL3, ZMIZ1, CUX1, SCP2, SATB2, YY1, PRICKLE2, AGAP1, PLXNA4, ACTN4, PHB1, USP9X, HCFC1, CNR1, CNTN4, NOVA2, TAOK2, KMT2E, CASK, DENR, DEAF1, RIMS2, GABRG3, POGZ, GPHN, EXT1, LRFN2, RORB, ZC3H11A, KDM5B, NLGN4Y, NIPA1, PCDH9, ALDH5A1, GNAI1, TRAPPC6B, MIB1, RNF38, SUPT16H, UBE2H, NFIA, SCN1A, CSNK2A1, PER1, PTPN11, HUWE1, PPP5C, KLF16, ARID1B, GALNT2, ARHGAP5, RFX3, WAC, MECP2, DLGAP2, BRD4, GALNT8, USP9Y, UBE3A, SHANK2, SAE1, PRKCA, DCC, RERE, CDH22, SOX5, LRRC4, PPP1R9B, CNTNAP5, ASH1L, ETFB, FABP5, POLR3A, PRKDC, TRIP12, EIF4E
Column: pnas.2113178118.sd02.xlsx-Leverage_genes-Neu-NRGN

Genes (62): RAD21, RSRC1, PRKDC, EEF1A2, ANKRD11, ARHGEF10, UBN2, GRM7, OTUD7A, PHF3, CDK13, JARID2, ZMYND11, KDM3B, DLG2, CECR2, GUCY1A2, DYNC1H1, CDK8, RFX3, ELP4, GTF2I, NCKAP1, RIMS1, MCPH1, PHF21A, SRGAP3, SON, PCDH9, WAC, ZNF292, CTNNA3, RPS6KA2, PLXNB1, HERC2, WWP1, ZC3H11A, CUL3, RANBP17, CDH8, ARHGEF9, LRP2, HECTD4, AHI1, WASF1, ARID1B, TAF1, CHD1, PTEN, GRIK2, TET3, LRBA, CSNK2A1, MARK1, KMT2A, NLGN4X, HEPACAM, UNC79, RGS7, FBN1, CAPRIN1, MED13
Column: pnas.2113178118.sd02.xlsx-Leverage_genes-Oligo

Genes (67): DPYSL3, GRIK3, PHIP, CAMK4, CEP290, GABRA3, SLC1A2, SPAST, ST7, ICA1, SCN8A, EP300, RSRC1, HLA-A, NEO1, UBR1, GIGYF2, HERC2, SNX14, MYO9B, KDM4B, MTOR, UBE3A, PCDH19, RAD21, ARHGEF9, PXDN, CNTN6, ABAT, MCPH1, KIF5C, SYNJ1, CHD2, MSANTD2, HDAC4, HOMER1, TET2, GALNT2, CHD1, AGO4, REEP3, PAK2, HUWE1, GRIN2A, FBN1, LRFN2, GALNT10, UNC5D, KDM6A, USP15, CMIP, WNK3, PRUNE2, DIP2A, CSDE1, UBE3C, CDH11, MYH10, TRIM33, NSD1, RIT2, LRRC4C, KCND3, WWP1, PHF3, HIVEP2, UBE2H
Column: pnas.2113178118.sd02.xlsx-Leverage_genes-OPC

Genes (80): BRWD3, SEZ6L2, SMC3, WDFY3, ZNF18, KAT2B, TSLIG3C, FXN, ZBTB20, UPF3B, PPFIA1, TBL1X, GALNT10, LRRC4, GPC4, PREX1, KATNAL2, CACNA1I, POT1, ZFYVE26, ASAP2, ZC3H4, GATM, GRM5, SMAD4, CARD11, ESR2, HMGN1, TAOK2, APBB1, ETFB, GLO1, KIAA1586, DLG2, SETDB2, EP300, CD99L2, MNT, KCNS3, NXF1, PXDN, ZNF774, NR4A2, CHAMP1, TRAPPC2L, PTCHD1, LDLR, DRD1, RPL10, LDB1, SMC1A, SYCE1, SETD1A, SETD1B, INPP1, LEO1, PRKD2, FAT1, PER1, DMPK, SEMA5A, IL1RAPL1, KIF13B, ATP1A3, ATP6V0A2, RASSF5, VIL1, TBC1D31, CD276, IRF2BPL, TAF1C, TEK, CCNK, RBFOX1, TMLHE, CHD8, KANK1, TMEM134, HNRNPU, VASH1
Column: pnas.2113178118.sd02.xlsx-Leverage_genes-L2_3

Genes (83): QRICH1, XPO1, REEP3, PHF2, PER2, KDM5C, CUX1, NAV2, CHD8, WWP1, CEP41, EGR3, USP45, SPAST, PNPLA7, PACS1, UPF2, STAG1, PHRF1, CSNK1E, TBL1X, DEAF1, HDAC8, TMEM39B, PHF3, GTF2I, DDX3X, LAS1L, NSD1, YWHAG, TRIO, PRPF39, SH3RF3, PAK2, RNF25, GRIK4, RIMS3, PTBP2, HMGN1, RANBP17, TAF1, CREBBP, FHIT, KDM5B, EXOC3, ARHGAP5, GRIK5, ASH1L, CACNA2D3, LRFN2, SMARCA4, NXF1, PRKCA, PRUNE2, GPR85, MTOR, EXT1, PPP1R1B, NIPBL, RLIM, NCAPH2, UBR1, SNX5, SET, CNR1, DEPDC5, STXBP1, NDUFA5, CYFIP1, ST7, ACTN4, SMC1A, DDHD2, CNTNAP5, SIN3A, OCRL, EXOC5, POMT1, PCDH11X, SMARCA2, SETDB2, CTTNBP2, AHI1
Column: pnas.2113178118.sd02.xlsx-Leverage_genes-L4

Genes (91): RHEB, RPL10, CCNG1, KCTD13, LZTR1, DPYSL3, RIMS3, SGSM3, ILF2, CUL7, EXOC3, SLC29A4, UPF2, TM9SF4, SLC12A5, PPP2R5D, TAF6, SLC6A8, SSRP1, DNER, MBD3, LEO1, TSLIG3C, CACNA1G, OFD1, ZWILCH, ETFB, CDH22, HNRNPU, NACC1, STYK1, CEP41, LIN7B, SLC35B1, SLC45A1, CLCN4, PCCB, RAB39B, CD99L2, NUP133, DDX3X, INTS1, ZNF626, XPC, POLA2, GRIK5, IL1RAPL2, HLA-DRB1, KLF16, BCKDK, USH2A, PDK2, DPYSL2, PHRF1, PTPN11, TMEM134, FABP5, EIF4E, XRCC6, HMGN1, LRRC4, PCDH11X, MAP1A, PPP2R1B, PPP1R9B, NLGN2, SBF1, SET, IRF2BPL, PPM1D, PRUNE2, C12orf57, INPP1, DLGAP3, POLR3A, PRPF39, MTOR, EGR3, PLCB1, LDB1, TSC1, PHB1, CLN8, AGO1, KDM5B, P4HA2, SMC3, NRXN1, PPP1R1B, ABCA10, KDM6B
Column: pnas.2113178118.sd02.xlsx-Leverage_genes-L5_6

Genes (74): ETFB, ESR2, CCNK, PPFIA1, POMGNT1, CNOT1, DIP2A, USH2A, CACNA1I, HCFC1, NCKAP5, KCNC1, SMC1A, PNPLA7, TRAPPC2L, MCPH1, KATNAL2, KMT2A, XPC, ILF2, ACHE, KIF13B, LIN7B, CCT4, USP7, AGO1, MBOAT7, SMC3, TTN, SRCAP, PEBP4, ZFYVE26, TSC1, NUP133, RAB39B, TAF6, CDH22, HNRNPU, SMAD4, IRF2BPL, SSRP1, RNF25, TAF1C, ST7, CHD1, LRRC1, TLK2, SOD1, NLGN2, TRIM23, MEGF11, CC2D1A, RASSF5, EP400, TRRAP, AP2S1, ACTL6B, EGR3, GLIS1, DRD1, SYCE1, LAMB1, NUP155, UPF3B, DAGLA, LZTS2, HMGN1, SLC9A9, PHB1, MBD5, SLC35B1, ATP6V0A2, SLC22A15, ZC3H4
Column: pnas.2113178118.sd02.xlsx-Leverage_genes-L5_6-CC

Genes (1092): NXF1, CIC, ARHGAP32, PARD3B, MAOB, NTNG1, LINGO2, SCP2, SRGAP3, DLC1, OXTR, DNAH10, BCORL1, CASK, RNF25, RAI1, RTN1, CHD8, GIGYF1, CMIP, QRICH1, SLC12A5, CACNA1B, SOX5, PXDN, STXBP5L, WWOX, IL1RAPL1, RHEB, SLCO1B3, NLGN4Y, PON1, PER1, TAOK1, SLC27A4, SHANK1, FCRL6, ITSN1, CAMK2B, DNAH17, SLC1A2, CSDE1, PDCD1, AKAP6, NIPBL, UBR1, ANK3, GABRA4, CTNND2, TSPAN4, CYLC2, GDA, GPC4, RYR2, MACROD2, PCCA, YWHAE, CORO1A, PSD3, CHAMP1, MACF1, DRD1, KANK1, CDON, CPEB4, USP9Y, FEZF2, SDC2, UBE2E2, KCNK7, PTK2, ICA1, HSD11B1, TPO, POGZ, DDX53, KCNIP4, AKT3, ROBO2, ZNF804A, NTRK2, PPFIA2, DPYD, CHD7, KCND3, HSP90AA1, CGNL1, SETD1A, PTBP2, DMWD, SLC26A3, PEBP4, ACTB, ZNF626, MAPK3, NCKAP5, NRG1, PCDH7, CCDC91, SYN2, SLC35B1, PER2, STXBP5, CLIP2, ADORA2A, SOD1, KCNMA1, EEF1A2, ADGRB3, ITPR1, SNTG1, HDLBP, SNTG2, SLC7A3, TLK2, TRAPPC9, SH3RF3, MECP2, RBFOX1, CLTCL1, SLC25A39, TCF7L2, PHACTR1, GALNT13, PHF2, POU6F2, MBD1, FHIT, MBD6, SLC8A1, RAPGEF4, ARID2, CHRNA7, CACNA1A, FMNL2, NFIX, ZFYVE26, MYO9B, SETD2, KATNAL1, TSPAN7, NLGN1, ASTN2, LRP1B, DNMT3A, ACE, ZBTB20, VDR, SRSF11, KANSL1, HDAC8, PEX5L, DIP2A, ASH1L, NCAM1, WWP1, PRKD1, IL1RAPL2, CACNB2, CDH8, TCF20, XRCC6, LAMA1, SEMA5A, PCDH19, FGFR1, GLIS1, TMEM134, KCNQ2, NR3C2, EPHA4, PRKCA, DOLK, RAD21, SMARCA4, PDE4D, SPARCL1, ZMYND8, PPP2R5D, NF1, LRRC1, DMPK, SLC35F1, ASB14, TTI2, RAB43, CHD3, GRIA4, ZC3H4, PHF8, TRIP12, ATRX, LIN7B, PCDHA1, TNRC6B, PHB1, TLE4, SYAP1, ACTN4, SGSH, OTX1, FRAS1, PLCB1, BAZ2B, TRIM23, PPP1R9B, TM9SF4, KHDRBS3, PACS1, KCTD16, ARHGAP11B, TBR1, SETDB2, FAM47A, HIVEP3, DNM3, IQSEC2, CYFIP1, BRSK2, KAT2B, ZNF385B, IGF1, SYP, KMT2E, HTR1B, ASMT, TRRAP, CDH22, GPR37, SRCAP, MIB1, PCM1, CLN8, VIL1, SETD1B, YEATS2, NDST3, AGTR2, PTPRC, SEZ6L2, ABCA7, PAK1, AGO3, LSAMP, GPX1, CNOT1, CACNA1G, TMLHE, WDFY3, HOMER1, VPS13B, WDR26, CLASP2, EXOC5, RELN, MDGA2, CACNA1F, ACHE, KCNB1, EN2, DEPDC5, NCOR1, AVPR1B, MT-CO2, CREBBP, RALA, IL1R2, EXT1, RPS6KA3, P4HA2, DDX3X, LZTR1, LDLR, MYH10, NRG3, DYNC1H1, MTHFR, LRRC4, PHF21A, CX3CR1, GNAI1, PAPOLG, AFDN, SIN3A, UBN2, ODAD4, GFAP, TAFA2, VEZF1, HS3ST5, CUX2, SLC1A1, EFNA5, SHANK2, HMGN1, SORCS1, RSRC1, ETFB, HIVEP2, TBCK, SNX5, CNR1, DLG2, DLGAP3, GABRA3, BRAF, ARID1B, SSRP1, KLF16, CIB2, PPM1D, DDHD2, LINGO1, SLC25A27, PTPRD, BTAF1, EPHA5, AKAP9, APP, CDC42BPB, PTPRG, USP15, SLC9A6, NCAM2, PDE4B, SLC45A1, OFD1, PCDH15, STK39, APBB1, INO80D, CDH9, CACNA1I, POLR3A, RIMS2, PYHIN1, HS3ST2, EXOC3, DLG4, MEIS2, BCKDK, KMT2C, CADPS, NTRK3, EPHB2, ABCA10, SYNJ1, SMAD4, GPC6, PRICKLE2, CCT4, TRMT9B, CCNG1, GGNBP2, FABP5, OXR1, SNX14, USP9X, AP2S1, TRIO, GRM7, FSTL4, SLC22A15, ADCY3, SCN1A, MYT1L, AHDC1, APBA2, HLA-G, CNGB3, SLC24A2, ABCA13, NRP2, GRID2, FAN1, IQCJ-SCHIP1, SLC35F3, SV2B, SCAF4, HUWE1, MEMO1, EPHA6, GNAS, SAE1, NELL1, FOXP2, NIPA2, NUDCD2, KALRN, LRRC7, KHDRBS2, RHOXF1, ANKS1B, SLITRK5, TRPM1, DENR, CNTNAP2, PDK2, SCN9A, DCC, CPT2, ADA, BRINP3, RGS6, CHN1, NELL2, VAMP2, IRF2BPL, ATP10A, ALDH1A3, PIK3R2, NCAPH2, BCL11A, SUPT16H, CTNNA2, CADM1, TSPAN17, FBXO40, KRR1, AMT, VSIG4, ZNF292, PNPLA7, HS3ST4, TMSB4X, SOX6, PRKDC, MYO5A, KMT2A, FXN, CASZ1, OPHN1, CACNA1D, ELOVL2, EIF3G, MBD4, CAMK2A, PLXNA3, ZNF827, NR1D1, AFF2, NTNG2, DLGAP2, FBXO11, HRAS, HLA-DRB1, FGF14, SLC7A5, EBF3, MAOA, LEP, RANBP17, NPAS2, NLGN3, PRKCB, NCKAP1, ANK2, EGR3, KIAA1217, DDC, ERG, SHOX, RAC1, EFR3A, ATP6V0A2, MEF2C, CCNK, CTNNA3, SATB1, LAS1L, EXOC6B, CAPN12, CHM, CACNB1, C15orf62, ZNF804B, MT-CO1, PLXNA4, ST6GALNAC5, AGAP5, MED13, HYDIN, PSMD12, NLGN2, HECTD4, ADCY5, UIMC1, ILF2, ERBB4, PDZRN4, PLN, WAC, EHMT1, ZBTB16, PDE1C, GABRB2, UPF3B, CHKB, DOCK8, DIRAS2, CD99L2, KIF14, ZNF462, CELF6, TEK, DLGAP1, KIRREL3, XPO1, AGAP2, NALF1, KCNJ10, PREX1, RNF38, NKAIN2, GPM6B, USP45, RXFP1, KCNQ5, ESR2, NRXN1, CDH13, CHRNB3, LZTS2, EPB41L2, CTTNBP2, GRIP1, DISC1, CALM1, LRBA, PAX6, MBD3, REEP3, FRMD4A, ADNP, PACS2, NECTIN3, GRIN2A, RALYL, ESRRB, CNTNAP4, CLASP1, MEGF10, SEMA3E, INTS6, RALGAPB, CDH11, RAB2A, ALG6, GALNT2, KDM6A, PTPN11, MBD5, CSMD3, OCRL, CYP11B1, SETBP1, VASH1, STXBP1, CEP41, CBLN2, PHF3, HLA-B, ARX, MT-ND4, KATNAL2, CNTN3, SCFD2, USP7, MEGF11, MCM6, NAALADL2, PCDH10, SLC22A9, DHCR7, RAB39B, ZMAT4, CACNA1H, CNTNAP3, PRUNE2, EIF4E, TDO2, TRPM3, PCCB, INTS1, PJA1, PTK7, GPR85, PRR12, PHIP, MFRP, CEP290, EPPK1, OTUD7A, AVPR1A, TRHDE, DPP10, SLC38A10, CELF4, EP400, ZC3H11A, XPC, SLC6A4, GRIK4, RFX3, PPP5C, PPFIA1, CDH12, BRWD3, ABAT, TET2, PTCHD1, KNG1, JARID2, DIP2C, SMC3, NACC1, CD38, KCNC1, LAMB1, LRFN5, TENM2, AGO1, CUX1, RNF135, CPNE4, ASAP2, NFIB, SPAST, NFIA, APH1A, MAP2, OLFM3, SYNCRIP, OR2T10, NDUFA5, TAOK2, CDH10, PAH, PHRF1, TSHZ3, CDKL5, KCNJ15, MLIP, ATP1A3, CACNA2D3, DAGLA, RASSF5, KDM4B, MAP1A, ACTL6B, GALNT8, TCF4, SET, INPP1, GRIN2B, WDFY4, SLC22A10, SATB2, GRIK3, SCN4A, DIXDC1, ZNF559, R3HDM1, PCDH9, HNRNPH2, AHI1, SYT1, SETD5, HCN1, CNTN4, RPS6KA2, SND1, SYN1, ZNF18, P2RX5, FBRSL1, PCDH11X, GRID1, PPP2R1B, EIF4G3, KCTD13, CNTN5, FBXO33, TBC1D31, HLA-A, TBX1, DPP6, SPP2, CA6, NBEA, MAP1B, HLA-DPB1, AZGP1, JMJD1C, IMMP2L, STX1A, TRPC6, GPD2, RTN4, CHRM3, LDB2, NIPA1, SNAP25, RIMS1, YTHDC2, CCDC88C, PDZD2, TBC1D5, MYO1E, POMT1, DHX30, MYOCD, CECR2, SYNE1, ACY1, DOCK4, CACNA1E, CNTNAP5, QKI, AR, UNC79, ATP2B1, KDM5B, MSX2, TBL1XR1, HERC2, ARHGEF9, GRIN1, MET, PRKAR1B, DCLK1, OR2M4, DEAF1, LILRB2, GIGYF2, KDM6B, AGMO, ZFPM2, SLC6A8, RLIM, MAGEL2, TTN, SON, CAMK4, NEGR1, CDH18, KDM1B, NCOA1, MTF1, ARHGEF10, ZNF774, ATRNL1, ANKRD11, NTRK1, GOLM2, ARNT2, ASXL3, EP300, IQGAP3, CAPRIN1, NR4A2, NTM, DYDC2, LDB1, MNT, DLX3, DPP3, UBE3A, RERE, COL28A1, ANXA1, NAV2, NRXN2, TNS2, AUTS2, SCN8A, ADORA3, UNC5D, RTN3, SMC1A, NSD1, CLCN4, DPYSL3, KIF13B, MSR1, BRD4, ZMYND11, MED12L, ELAVL3, TMEM39B, GRID2IP, ANO3, TET3, ASPM, GUCY1A2, CTCF, GRIK2, FAT1, LEO1, MCPH1, LRP2, SHANK3, SLIT3, SLC6A1, SYT17, ZMIZ1, MYLK, KDM5C, DRD2, ATP1B1, PCDH11Y, SLC25A12, TUBGCP5, PTPRB, CA10, MKX, UBE2H, POLA2, ADK, CACNA2D1, GALNT14, LMX1B, WNT1, AP1S2, BST1, PTEN, AGO4, ATP1A1, SCN2A, MSANTD2, FMN1, MAGI2, OR1C1, GNB1L, SMG6, PAFAH1B2, BTRC, AMPD1, ELP4, GRM5, TBX22, THRA, HEPACAM, CCIN, SMARCA2, RAB11FIP5, CDK8, WNK3, PPP2R2B, SIK1, SGSM3, FRMPD4, PRPF39, CLSTN2, TOX, DRD3, NUP155, PTGS2, CADM2, UBR5, HECW2, GRIA1, PLXNB1, CSMD1, MLANA, GABRG3, PAK2, GALNTL6, PLAUR, CARD11, CEP135, PTPRK, NRCAM, GRIK5, ADRB2, SYBU, POT1, DNAH3, PIK3CG, MTOR, C12orf57, BBS4, ZSWIM6, HDAC4, SPEN, LUZP2, ARPP21, CNOT3, LRFN2, TSLIG3C, GATM, PTPRT, NAA15, KRT26, DUSP15, CELF2, GALNT10, YY1, STYK1, DMD, C8orf34, UBE3C, GABRB3, RORB, ADGRL3, CACNA1C, DLX2, CADPS2, CMPK2, CC2D1A, ST7, MYO16, KCNH7, NFE2L3, NUP133, DYDC1, TERF2, ERMN, TAFA1, NUAK1, NOVA2, GABBR2, MBOAT7, KIAA1586, CCSER1, SKI, DLG1, PDE1A, DOCK3, MUC4, MYH4, MUC12, HTR3C, SASH1, MAPK10, MED13L, ZWILCH, UPF2, ARHGAP5, PLCD4, NXPH1, CDK13, DLL1, C4B, ZNF517, ST8SIA2, UNC80, MCTP1, POMGNT1, CHD1, ADSL, RIT2, MYO5C, AGAP1, SYCE1, GPHN, TBL1X, TFB2M, PRKD2, VWA7, GAS2, MCM4, CSNK1E, HNRNPU, LRP1, SETDB1, PEX7, RGS7, TANC2, TAF1C, ALDH5A1, KIF5C, KCND2, KCNB2, WASF1, KDM3B, CUL7, TAF6, GRIA2, RPL10, DLX6, SBF1, YWHAG, DSCAM, SYNGAP1, CSNK2A1, KCNS3, ENC1, FOXP1, NEO1, TRAPPC2L, KDM4C, PHF12, HTR3A, GTF2I, NR2F1, CD276, SLC6A3, KCNQ3, HS6ST3, MARK1, ATP2B2, SMURF1, KIAA0232, DYRK1A, PPP1R1B, CIMAP1D, DMXL2, HECW1, RAD21L1, BRCA2, RASGEF1B, DGKB, DPP4, SLC4A10, DNER, CHMP1A, DST, AGBL4, TRIM32, PITX1, BCAS1, OXT, DOCK1, STAG1, BIRC6, DAPP1, PRODH, ASIC2, TRIM33, LRRC4C, PRICKLE1, GLRA2, TSC2, NPAS3, CNTN1, LRRTM4, TECTA, SF3B1, FMR1, TM4SF20, GPM6A, KAT6A, KPTN, KCNH1, CNTN6, PAX5, TESPA1, TAF1, MT-CO3, CHD2, UNC13A, TBC1D23, TOP3B, TSHZ2, USH2A, TSC1, ELAVL2, NREP, HCFC1, SORCS3, CNKSR2, EXOC6, NRXN3, GLO1, FBN1, FGF12, CUL3, NINL, TRAF7, ZNF385D, CTNNB1, NLGN4X, ENPP1, RYR3, EPC2, SLC7A7, FOXG1, CYP27A1, THBS1, FRK, PBX1, TRAPPC6B, CIBAR2, RORA, SLC9A9, SLC29A4, OPCML, DPYSL2, SERPINE1, RIMS3, PPP3CA
Column: pnas.2113178118.sd02.xlsx-genes_for_nueron_layers-SAMD11

Paper: PMC8713783 (part 1 of 2)
